Gene lists read by software from the paper's tables and supplementary files (Rummagene). Names were converted to human gene symbols, whatever the organism studied; row order is not kept.

Genes (9): TXNRD1 TXNRD2 IL10 GPX3 GPX1 GPX2 SOD1 GPX4 CAT
Column: antioxidants-14-01073.nxml-Table_2-Gene_Name

Paper: PMC12466361
